Paper: PMC10895852
Source: Rummagene, which extracts columns of genes from supplementary tables. Genes are given as human symbols even where the study used another organism, and not in the table's order.

Column: 13046_2024_2988_MOESM1_ESM.pdf-0-Antibody
Genes (14): CD44, CDH1, SOX2, VIM, PLD2, SOX9, ACTB, SNAI1, NOTCH1, CDH2, VEGFA, EPCAM, LDHA, NANOG
